Gene lists read by software from the paper's tables and supplementary files (Rummagene). Names were converted to human gene symbols, whatever the organism studied; row order is not kept.

Genes (10): CASP3 EPHB4 FZD1 FZD7 GNAI3 HDAC1 HMG20B KCNJ9 REST SCRT1
Column: fimmu-15-1356833.nxml-Table_4-Gene_symbol

Paper: PMC11020094
